Paper: PMC8472231
Source: Rummagene, which extracts columns of genes from supplementary tables. Genes are given as human symbols even where the study used another organism, and not in the table's order.

Column: genes-12-01369.nxml--Gene_Symbol
Caption: significantly upregulated genes, with their symbols, fold changes and corrected p-values, are shown in **Table 2**  The seven most upregulated genes involved in cytokine action and metabolism-mediated signaling pathways activity during immunological defense processes in human cumulus-oophorus cells (CCs). Fold change refers to the Day 7–Day 1 comparisonANXA3IFIT1HLA-DPA1MX1KRT8HLA-DRAKRT18
Genes (7): HLA-DPA1, ANXA3, HLA-DRA, KRT8, IFIT1, KRT18, MX1
